Paper: PMC13748619 (part 2 of 4)
Source: Rummagene, which extracts columns of genes from supplementary tables. Genes are given as human symbols even where the study used another organism, and not in the table's order.

Column: 41467_2026_78418_MOESM3_ESM.xlsx-AD-2_pS65-Ub_Protein-Gene_Symbol
Genes (365): ACIN1, ACO2, ACOT13, ACOT7, ACTB, ACTC1, ACTG1, ACYP2, ADD1, ADD3, AK1, AKR1B1, AKR1C3, ALB, ALDH2, ALDH6A1, ALDH9A1, ALDOA, ALDOC, ALYREF, ANK2, ANXA2, ANXA7, AP2M1, APCS, APOD, APOE, APP, AQP4, ARG1, ARGLU1, ARHGDIA, ARHGEF1, ARHGEF6, ATP1A1, ATP1A2, ATP1A3, ATP1B1, ATP1B2, ATP2B2, ATP5F1A, ATP5F1B, ATP5F1C, ATP5ME, ATP6V1B2, ATP6V1G2, AZGP1, BCLAF1, C18orf63, C1QTNF5, C4A, CA1, CA2, CACYBP, CALML5, CAMK2A, CAMK2B, CAMK2D, CAMK2G, CAPZA2, CASP14, CBR1, CD47, CDC42, CDSN, CFL1, CHTOP, CKB, CLU, CNP, CNRIP1, CNTN1, COL25A1, CORO2B, COX6C, CP, CRMP1, CRYAB, CSTA, CTSD, CYB5R3, CYCS, DCD, DLD, DMKN, DNAJA3, DNM2, DPYSL2, DSC1, DSG1, DSP, EEF1A2, EIF4A2, ENO1, EPB41L3, EPDR1, ESD, FABP5, FARP1, FAU, FBL, FLG2, FOCAD, FSCN1, FTH1, FTL, GAPDH, GAR1, GDI1, GFAP, GLUD1, GLUL, GNAO1, GNB1, GOT1, GPM6B, GTF2IRD2B, H1-0, H1-10, H1-2, H1-4, H1-5, H2AC11, H2AC4, H2AX, H2BC11, H2BC12, H3-3A, H3-7, H4C1, HAGH, HAL, HAPLN2, HBA1, HBD, HEPACAM, HINT1, HK1, HMGN3, HNRNPA1, HNRNPA2B1, HNRNPA3, HNRNPC, HNRNPK, HNRNPL, HNRNPR, HNRNPU, HP1BP3, HRNR, HSP90AB1, HSPA8, HSPB1, IDH2, IFIT1, IGLL5, IGSF8, INA, JUP, KIAA0825, KIF20B, KPLCE, KPRP, KRAS, KRT1, KRT10, KRT14, KRT16, KRT17, KRT2, KRT5, KRT6A, KRT6B, KRT73, KRT77, KRT78, KRT9, LAMP1, LDHA, LDHB, LGALS1, LGALS7, LORICRIN, LYZ, MACROH2A1, MACROH2A2, MAOB, MAP1A, MAP1B, MAP2, MAPT, MARCKS, MBP, MCCC1, MDH1, MDH2, MESP2, MSN, MT-CO2, NDUFA9, NDUFV1, NEFH, NEFL, NEFM, NQO1, NRCAM, OXCT1, PABPC1, PARK7, PC, PCCA, PCCB, PCLO, PDZD11, PEBP1, PFN1, PGK1, PHB2, PIP, PITHD1, PKM, PKP1, PLCB1, PLP1, PPIA, PPIP5K1, PRDX1, PRDX2, PRDX3, PRDX6, PRSS1, PRSS3, PSD3, PSMA8, PTGDS, PURA, QDPR, RAB10, RAB11B, RAB14, RAB21, RAB2A, RAB3A, RAB5B, RAB5C, RAB6A, RAB6B, RAB7A, RAC2, RALA, RAN, RAP1A, RBM25, RBMX, RHOC, RNPS1, RPL12, RPL13, RPL13A, RPL14, RPL15, RPL17, RPL18, RPL23A, RPL24, RPL26, RPL27, RPL27A, RPL28, RPL29, RPL3, RPL31, RPL32, RPL34, RPL35, RPL36, RPL39, RPL4, RPL6, RPL7, RPL7A, RPL8, RPS11, RPS15, RPS20, RPS23, RPS24, RPS26, RPS6, RPS7, RPS8, S100A6, S100A7, S100A8, S100A9, SAFB, SCGB1D2, SCGB2A2, SCRN1, SELENBP1, SEPTIN11, SEPTIN2, SEPTIN3, SEPTIN4, SEPTIN7, SERPINB12, SFPQ, SH3PXD2B, SLC1A2, SLC1A3, SLC25A11, SLC25A3, SLC25A5, SLC25A6, SMR3B, SNRNP70, SNRPD1, SNRPD2, SQSTM1, SRSF1, SRSF10, SRSF2, SRSF3, SRSF4, SRSF6, SRSF7, SRSF9, SSBP1, STX1B, STXBP1, SV2A, SYN1, SYN2, SYNCRIP, TADA2B, TALDO1, TFAP2D, TGM3, THRAP3, THY1, TJP1, TKT, TNR, TOLLIP, TPPP, TRA2A, TRA2B, TTC39C, TUBA1A, TUBA4A, TUBB, TUBB2A, TUBB3, TUBB4A, TUBB4B, TUBB6, TUFM, TXN, VCAN, VDAC1, VDAC2, VDAC3, VIM, YWHAG, YWHAZ, ZC3H13

Column: 41467_2026_78418_MOESM3_ESM.xlsx-AD-2_pS65-Ub_Peptide-Gene_Symbol
Genes (607): ABAT, ACAA2, ACACA, ACIN1, ACO2, ACOT13, ACOT7, ACTB, ACTC1, ACTG1, ACTG2, ACYP2, ADD1, ADD2, ADD3, AHCY, AHCYL2, AHNAK, AK1, AKR1B1, AKR1C3, ALB, ALDH1A1, ALDH2, ALDH5A1, ALDH6A1, ALDH9A1, ALDOA, ALDOC, ALYREF, ANK2, ANLN, ANXA2, ANXA7, AP2A1, AP2M1, AP3D1, APCS, APOD, APOE, APP, AQP4, ARF3, ARG1, ARGLU1, ARHGDIA, ARHGEF1, ARHGEF6, ARL6IP5, ARL8B, ARPC2, ARPC3, ASRGL1, ATP1A1, ATP1A2, ATP1A3, ATP1B1, ATP1B2, ATP2B2, ATP5F1A, ATP5F1B, ATP5F1C, ATP5ME, ATP6V1B2, ATP6V1G2, AZGP1, B2M, BAZ1A, BCAN, BCLAF1, BLMH, BLOC1S3, BLVRA, BSN, C18orf63, C1QTNF5, C3, C4A, CA1, CA2, CACYBP, CADM2, CADM3, CALML5, CAMK2A, CAMK2B, CAMK2D, CAMK2G, CAP1, CAPN1, CAPZA1, CAPZA2, CAPZB, CASP14, CAT, CBLN4, CBR1, CCDC177, CCDC85B, CD47, CDC42, CDSN, CFL1, CFL2, CHTOP, CKB, CKMT1A, CLU, CNP, CNRIP1, CNTN1, COL25A1, CORO2B, COTL1, COX5B, COX6C, COX7B, COXFA4, CP, CPA4, CREG1, CRMP1, CRYAB, CRYM, CSRP1, CST4, CST6, CSTA, CSTB, CTSD, CYB5R3, CYCS, DBNL, DCD, DCLK2, DCP1B, DDAH1, DDX3X, DGLUCY, DIRAS2, DLD, DMKN, DNAJA3, DNAJB2, DNM2, DPYSL2, DPYSL3, DPYSL5, DSC1, DSC3, DSG1, DSP, DSTN, ECM1, EEF1A1, EEF1A2, EEF2, EIF4A2, EIF6, ENO1, ENO2, EPB41L1, EPB41L2, EPB41L3, EPDR1, ERCC2, ESD, EVI5L, EWSR1, EZR, FABP5, FARP1, FAU, FBL, FHL1, FLG, FLG2, FLNC, FOCAD, FSCN1, FTH1, FTL, GAPDH, GAR1, GDA, GDI1, GFAP, GGCT, GLMN, GLUD1, GLUL, GNAO1, GNB1, GOT1, GOT2, GPM6B, GSN, GSTP1, GTF2IRD2B, H1-0, H1-10, H1-2, H1-4, H1-5, H2AC11, H2AC4, H2AX, H2BC11, H2BC12, H3-3A, H3-7, H4C1, HADH, HADHA, HADHB, HAGH, HAL, HAPLN2, HBA1, HBD, HEPACAM, HINT1, HK1, HLCS, HMGB1, HMGN2, HMGN3, HMGN4, HNRNPA0, HNRNPA1, HNRNPA2B1, HNRNPA3, HNRNPC, HNRNPD, HNRNPH1, HNRNPK, HNRNPL, HNRNPR, HNRNPU, HNRNPUL2, HP, HP1BP3, HRNR, HSD17B10, HSP90AA1, HSP90AB1, HSPA1B, HSPA2, HSPA8, HSPB1, HSPB8, HTATSF1, HTRA1, IDH2, IDH3G, IFIT1, IGLL5, IGSF8, ILF3, INA, JUP, KBTBD11, KCTD16, KIAA0825, KIF20B, KPLCE, KPRP, KRAS, KRT1, KRT10, KRT14, KRT16, KRT17, KRT2, KRT5, KRT6A, KRT6B, KRT73, KRT75, KRT77, KRT78, KRT80, KRT85, KRT9, LAMP1, LANCL1, LCN1, LDHA, LDHB, LGALS1, LGALS7, LMNA, LORICRIN, LRPPRC, LTF, LUC7L2, LYZ, MACROH2A1, MACROH2A2, MAOB, MAP1A, MAP1B, MAP2, MAP4, MAP7D1, MAPT, MARCKS, MBP, MCCC1, MDH1, MDH2, MDK, MESP2, MLC1, MLF2, MLH1, MOBP, MOG, MSMB, MSN, MT-CO2, MYDGF, NADK2, NCAM1, NCCRP1, NCOR1, NDP, NDUFA13, NDUFA9, NDUFS7, NDUFV1, NEFH, NEFL, NEFM, NFASC, NONO, NQO1, NRCAM, NSF, NUDT2, NUMA1, OCIAD1, OXCT1, PABPC1, PADI2, PAFAH1B1, PARK7, PC, PCBP1, PCCA, PCCB, PCLO, PCYT2, PDHA1, PDHB, PDXK, PDZD11, PEBP1, PFKM, PFN1, PFN2, PGAM1, PGK1, PGM2, PHB2, PHPT1, PHRF1, PIP, PIP4K2A, PITHD1, PKM, PKP1, PLCB1, PLEC, PLEKHA7, PLP1, POF1B, PPIA, PPIP5K1, PRDX1, PRDX2, PRDX3, PRDX5, PRDX6, PRKCA, PRPF40A, PRSS1, PRSS3, PSAT1, PSD3, PSMA6, PSMA8, PTGDS, PURA, PYGB, PYGM, QDPR, RAB10, RAB11B, RAB14, RAB18, RAB1A, RAB21, RAB2A, RAB35, RAB3A, RAB3C, RAB5A, RAB5B, RAB5C, RAB6A, RAB6B, RAB6D, RAB7A, RAC2, RALA, RAN, RAP1A, RBM14, RBM25, RBMX, RBMXL1, RHOC, RIMS2, RNPS1, ROPN1L, RPL11, RPL12, RPL13, RPL13A, RPL14, RPL15, RPL17, RPL18, RPL18A, RPL19, RPL21, RPL22, RPL23, RPL23A, RPL24, RPL26, RPL27, RPL27A, RPL28, RPL29, RPL3, RPL31, RPL32, RPL34, RPL35, RPL35A, RPL36, RPL38, RPL39, RPL4, RPL5, RPL6, RPL7, RPL7A, RPL8, RPS11, RPS13, RPS14, RPS15, RPS20, RPS23, RPS24, RPS25, RPS26, RPS3, RPS3A, RPS4X, RPS6, RPS7, RPS8, RPS9, S100A11, S100A14, S100A6, S100A7, S100A8, S100A9, S100B, SAFB, SAFB2, SAP18, SCGB1D2, SCGB2A2, SCRN1, SDHA, SEC24D, SELENBP1, SEPTIN11, SEPTIN2, SEPTIN3, SEPTIN4, SEPTIN5, SEPTIN6, SEPTIN7, SEPTIN8, SEPTIN9, SERPINB12, SERPINB3, SFPQ, SH3PXD2B, SIRT2, SLC17A7, SLC1A2, SLC1A3, SLC25A11, SLC25A12, SLC25A22, SLC25A3, SLC25A5, SLC25A6, SLC4A7, SMG6, SMR3B, SNRNP70, SNRPB, SNRPD1, SNRPD2, SNRPD3, SNRPF, SNTA1, SOD1, SOD3, SPOCK2, SPRR1A, SPRR2G, SPTAN1, SPTBN1, SQSTM1, SRP14, SRRM1, SRSF1, SRSF10, SRSF2, SRSF3, SRSF4, SRSF5, SRSF6, SRSF7, SRSF9, SSBP1, STX1B, STXBP1, SUCLA2, SUCLG1, SV2A, SYN1, SYN2, SYNCRIP, SYT1, TADA2B, TAF15, TAF8, TALDO1, TAOK1, TCP1, TFAP2D, TGM3, THRAP3, THY1, TJP1, TKT, TMSB4X, TNIK, TNR, TOLLIP, TPI1, TPM3, TPP1, TPPP, TRA2A, TRA2B, TTC39C, TUBA1A, TUBA4A, TUBB, TUBB2A, TUBB2B, TUBB3, TUBB4A, TUBB4B, TUBB6, TUFM, TXN, U2AF2, UCHL1, UGP2, UQCRC2, USP5, VCAN, VDAC1, VDAC2, VDAC3, VIM, VPS26B, WDR1, WNK1, YWHAE, YWHAG, YWHAZ, ZC3H13, ZNF236

Column: 41467_2026_78418_MOESM3_ESM.xlsx-AD-3_IgG_Protein-Gene_Symbol
Genes (469): ABHD12B, ACAA2, ACACA, ACAT1, ACO2, ACOT13, ACOT7, ACP1, ACTB, ACTC1, ACTG1, ACTR1A, ACYP2, ADD1, ADD2, ADD3, AHCY, AHNAK, AK1, AKR1B1, ALB, ALDH1A1, ALDH2, ALDH6A1, ALDH9A1, ALDOA, ALDOC, ANK2, ANKS6, ANLN, ANXA2, AP2A1, AP2B1, AP2M1, APCS, APP, AQP4, ARF3, ARG1, ARHGDIA, ARL6IP5, ARL8A, ARPC1A, ARPC2, ARPC3, ATP1A1, ATP1A2, ATP1A3, ATP1B1, ATP2B1, ATP2B2, ATP2B4, ATP5F1A, ATP5F1B, ATP5F1C, ATP5MC3, ATP5ME, ATP5MF, ATP5MG, ATP6V0A1, ATP6V1B2, AZGP1, BICD2, BLMH, C4A, CA1, CA2, CACYBP, CADM3, CALML5, CAMK2A, CAP1, CAP2, CAPZA2, CAPZB, CASP14, CAT, CBR1, CCDC180, CCT6A, CD47, CD9, CDC42, CDSN, CFAP263, CFL1, CHDH, CHTF18, CISD1, CKB, CLTC, CNDP2, CNP, CNRIP1, CNTN1, COL4A2, COPS6, CORO2B, COX4I1, COX5B, COX6C, CP, CPA4, CREG1, CRMP1, CRYAB, CRYL1, CRYM, CRYZ, CSRP1, CST3, CTSD, CYB5R3, CYCS, DCAF15, DCD, DDAH1, DEFA1, DLAT, DLD, DLST, DNAJB6, DNM1, DPYSL2, DPYSL5, DSC1, DSG1, DSP, DSTN, DYNC1H1, EEF1A1, EEF1A2, ENO1, ENO2, EPB41L1, EPB41L2, EPB41L3, EPDR1, ERICH3, ESD, FAM194C, FAU, FBXO2, FGA, FGB, FGF2, FGG, FHL1, FLG, FLG2, FN3K, FOCAD, FSCN1, FTH1, GAPDH, GDA, GDI1, GDI2, GFAP, GLO1, GLS, GLUD1, GLUL, GM2A, GNAI1, GNAO1, GNAZ, GNB1, GNB2, GOT1, GOT2, GPI, GPM6B, GPNMB, GPS1, GRIN2B, GSN, GSR, H1-0, H1-4, H2AC18, H2AC4, H2AX, H2BC11, H2BC12, H3-3A, H3-7, H4C1, HACD3, HADH, HADHA, HADHB, HAGH, HAL, HAPLN1, HAPLN2, HBA1, HBB, HEPACAM, HINT1, HK1, HNRNPA1, HNRNPA2B1, HNRNPC, HNRNPD, HNRNPU, HP, HRNR, HSD17B10, HSP90AA1, HSP90AB1, HSPA12A, HSPA1B, HSPA2, HSPA8, HSPB1, IDH2, IDH3G, IFIT1, IGLL5, IGSF8, IMMT, INA, JUP, KIF20B, KPLCE, KPRP, KRAS, KRT1, KRT10, KRT14, KRT16, KRT17, KRT19, KRT2, KRT31, KRT5, KRT6A, KRT6B, KRT77, KRT78, KRT81, KRT9, LAMP1, LDHA, LDHB, LGALS1, LHPP, LMNA, LORICRIN, LYZ, MACROH2A1, MACROH2A2, MAOB, MAP1A, MAP1B, MAP2, MAPT, MARCKS, MBP, MCCC1, MDH1, MDH2, MGST3, MIF, MLC1, MLF2, MOBP, MOG, MSN, MT-CO2, MYDGF, NADK2, NCAN, NDUFA12, NDUFA13, NDUFA9, NDUFS7, NDUFV1, NEFH, NEFL, NEFM, NFASC, NIPSNAP1, NIPSNAP2, NME3, NNT, NOC4L, NONO, NQO1, NRCAM, NSF, NUTF2, OCIAD1, OGDH, OLA1, OSBPL8, OXCT1, PADI2, PAFAH1B1, PARK7, PC, PCCA, PCCB, PCYT2, PDHA1, PDHB, PDK3, PEBP1, PFKM, PFN2, PGAM1, PGK1, PHB2, PIP, PITHD1, PKM, PLEC, PLP1, PNPO, PPA1, PPIA, PPIB, PRDX1, PRDX2, PRDX3, PRDX5, PRDX6, PRKCA, PRNP, PRSS3, PSAT1, PSD3, PURA, PYGB, PYGM, QDPR, RAB10, RAB11B, RAB14, RAB2A, RAB3A, RAB3C, RAB5A, RAB5B, RAB5C, RAB6A, RAB6B, RAB7A, RAB8B, RAC1, RALA, RAN, RAP1A, RAP1B, RBM14, RHOA, RMP64, RNASE7, RPL11, RPL13, RPL13A, RPL14, RPL15, RPL18, RPL21, RPL22, RPL23A, RPL24, RPL26, RPL27, RPL27A, RPL28, RPL3, RPL31, RPL35, RPL38, RPL4, RPL7A, RPL8, RPS11, RPS16, RPS2, RPS20, RPS24, RPS3, RPS7, RPS9, S100A7, S100A8, S100A9, SARS2, SCAMP5, SCCPDH, SCRN1, SDHA, SELENBP1, SEPTIN11, SEPTIN2, SEPTIN3, SEPTIN4, SEPTIN5, SEPTIN6, SEPTIN7, SEPTIN8, SEPTIN9, SERPINB12, SFPQ, SIRPA, SLC17A1, SLC1A2, SLC1A3, SLC25A11, SLC25A12, SLC25A3, SLC25A4, SLC25A6, SLC2A14, SNRPB, SNRPD2, SNRPD3, SOD1, SPRR2E, SPTAN1, SSBP1, STXBP1, SUCLA2, SUCLG1, SV2A, SYN1, SYN2, SYT1, TADA2B, TALDO1, TCP1, TFAP2D, TGM3, THY1, TKT, TMPRSS13, TNR, TPI1, TPPP, TRAPPC8, TUBA1A, TUBA4A, TUBB, TUBB2A, TUBB3, TUBB4A, TUFM, TXN, U2AF2, UCHL1, UGP2, UQCRC1, UQCRC2, UQCRFS1, VCAN, VDAC1, VDAC2, VDAC3, VIM, WARS1, WDR1, YWHAE, YWHAG, YWHAZ, ZNF567

Column: 41467_2026_78418_MOESM3_ESM.xlsx-AD-3_IgG_Peptide-Gene_Symbol
Genes (790): ABAT, ABHD12B, ABLIM1, ACAA2, ACACA, ACAT1, ACBD5, ACO2, ACOT13, ACOT7, ACP1, ACTB, ACTC1, ACTG1, ACTG2, ACTR1A, ACTR1B, ACTR3, ACYP2, ADAP1, ADD1, ADD2, ADD3, ADH5, AGAP3, AHCY, AHCYL2, AHNAK, AK1, AK4, AKR1B1, AKR1C3, ALB, ALDH1A1, ALDH2, ALDH4A1, ALDH5A1, ALDH6A1, ALDH7A1, ALDH9A1, ALDOA, ALDOC, ANK2, ANKS6, ANLN, ANXA1, ANXA2, AP2A1, AP2B1, AP2M1, APCS, APOD, APP, AQP4, ARF3, ARG1, ARHGAP32, ARHGDIA, ARL6IP5, ARL8A, ARL8B, ARPC1A, ARPC2, ARPC3, ARPC4, ASAH1, ASRGL1, ASS1, ATIC, ATP1A1, ATP1A2, ATP1A3, ATP1B1, ATP1B2, ATP2A2, ATP2B1, ATP2B2, ATP2B4, ATP5F1A, ATP5F1B, ATP5F1C, ATP5MC3, ATP5ME, ATP5MF, ATP5MG, ATP5PO, ATP6V0A1, ATP6V1A, ATP6V1B2, ATP6V1G2, AZGP1, B2M, BAZ1B, BBOX1, BCAN, BCAP31, BDH2, BICD2, BLMH, BLVRA, BLVRB, BSG, BTF3, C15orf40, C3, C4A, CA1, CA2, CACYBP, CADM2, CADM3, CALML5, CAMK2A, CAMK2G, CANX, CAP1, CAP2, CAPN1, CAPN9, CAPZA1, CAPZA2, CAPZB, CASP14, CAT, CBR1, CCDC180, CCT6A, CD47, CD9, CDC42, CDK5, CDSN, CFAP263, CFL1, CHDH, CHTF18, CHTOP, CISD1, CKB, CKMT1A, CLDN11, CLTC, CNDP2, CNP, CNRIP1, CNTN1, CNTNAP1, COL27A1, COL4A1, COL4A2, COPS6, CORO1A, CORO1B, CORO2B, COTL1, COX4I1, COX5B, COX6C, COX7A2, COX7B, COXFA4, CP, CPA4, CPNE3, CRACDL, CRAT, CREG1, CRMP1, CRP, CRYAB, CRYL1, CRYM, CRYZ, CSNK2A1, CSRP1, CST3, CSTB, CTSD, CTSH, CYB5R1, CYB5R3, CYBRD1, CYCS, CYFIP2, DARS1, DCAF15, DCD, DCLK1, DCTN1, DCXR, DDAH1, DDX1, DDX3X, DDX5, DECR1, DEFA1, DGLUCY, DHX9, DIRAS2, DLAT, DLD, DLG4, DLST, DNAH6, DNAJB2, DNAJB6, DNM1, DOCK7, DPP6, DPYSL2, DPYSL3, DPYSL4, DPYSL5, DSC1, DSC3, DSG1, DSP, DSTN, DYNC1H1, DYNC1I1, DYNC1I2, DYNLRB1, ECHS1, EEF1A1, EEF1A2, EEF1G, EEF2, EIF2S3, EIF4A2, ENO1, ENO2, EPB41L1, EPB41L2, EPB41L3, EPDR1, ERICH3, ESD, EZR, FABP5, FAH, FAHD1, FAM194C, FARSA, FASN, FAU, FBXO2, FGA, FGB, FGF2, FGG, FHL1, FLG, FLG2, FLOT1, FN3K, FN3KRP, FOCAD, FRMD4B, FSCN1, FTH1, GAA, GABRA1, GAPDH, GARS1, GCLM, GDA, GDAP1, GDI1, GDI2, GFAP, GGCT, GJA1, GLIPR2, GLMN, GLO1, GLS, GLUD1, GLUL, GM2A, GMPR, GNA13, GNAI1, GNAO1, GNAQ, GNAS, GNAZ, GNB1, GNB2, GOT1, GOT2, GP1BA, GPI, GPM6A, GPM6B, GPNMB, GPRC5B, GPS1, GRIK5, GRIN2B, GSN, GSR, GSS, GSTM3, GTF2IRD2B, H1-0, H1-10, H1-4, H2AC18, H2AC4, H2AX, H2BC11, H2BC12, H3-3A, H3-7, H4C1, HACD3, HADH, HADHA, HADHB, HAGH, HAL, HAPLN1, HAPLN2, HBA1, HBB, HEPACAM, HIGD1A, HINT1, HK1, HLCS, HNRNPA0, HNRNPA1, HNRNPA2B1, HNRNPA3, HNRNPC, HNRNPD, HNRNPH1, HNRNPH2, HNRNPH3, HNRNPK, HNRNPL, HNRNPR, HNRNPU, HP, HPRT1, HRNR, HSD17B10, HSD17B4, HSP90AA1, HSP90AB1, HSPA12A, HSPA1B, HSPA2, HSPA4, HSPA5, HSPA8, HSPB1, HSPH1, IARS2, IDH1, IDH2, IDH3G, IFIT1, IGLL5, IGSF8, IMMT, IMPA1, INA, IQSEC2, JUP, KBTBD11, KCTD12, KCTD16, KIF20B, KPLCE, KPRP, KRAS, KRT1, KRT10, KRT13, KRT14, KRT16, KRT17, KRT19, KRT2, KRT23, KRT31, KRT5, KRT6A, KRT6B, KRT73, KRT75, KRT77, KRT78, KRT80, KRT81, KRT85, KRT9, LAMP1, LAP3, LCN1, LDHA, LDHB, LGALS1, LGALS7, LHPP, LLGL1, LMNA, LONP1, LORICRIN, LRPPRC, LYZ, MACROH2A1, MACROH2A2, MAG, MAL2, MAOB, MAP1A, MAP1B, MAP2, MAP2K1, MAP4, MAPT, MARCKS, MAT2A, MBP, MCCC1, MDH1, MDH2, MDK, ME1, MGST3, MIF, MLC1, MLF2, MLH1, MOBP, MOG, MRAS, MSN, MT-CO2, MTCH2, MYDGF, MYH10, MYH11, MYO5A, NACA, NADK2, NAXD, NCAM1, NCAN, NCCRP1, NDUFA10, NDUFA12, NDUFA13, NDUFA9, NDUFB10, NDUFS1, NDUFS4, NDUFS7, NDUFV1, NEFH, NEFL, NEFM, NFASC, NIPSNAP1, NIPSNAP2, NIPSNAP3A, NME1, NME3, NNT, NOC4L, NONO, NPC2, NPM1, NPTN, NQO1, NRCAM, NSF, NUTF2, OCIAD1, OGDH, OLA1, OSBPL8, OXCT1, PADI2, PAFAH1B1, PAFAH1B2, PAFAH1B3, PAICS, PARK7, PC, PCBD2, PCBP1, PCBP2, PCCA, PCCB, PCMT1, PCYT2, PDHA1, PDHB, PDK3, PDXK, PEBP1, PFKL, PFKM, PFKP, PFN1, PFN2, PGAM1, PGK1, PGM1, PHB1, PHB2, PHPT1, PIP, PIP4K2A, PITHD1, PKM, PLCD1, PLD3, PLEC, PLP1, PM20D1, PMP2, PNPO, PPA1, PPARD, PPFIA2, PPIA, PPIB, PPP2CB, PPP2R2A, PRCP, PRDX1, PRDX2, PRDX3, PRDX5, PRDX6, PRKACA, PRKCA, PRKCB, PRKCG, PRNP, PRPS2, PRRT2, PRSS3, PRXL2A, PSAP, PSAPL1, PSAT1, PSD3, PSMA1, PSMA2, PSMA3, PSMA5, PSMA6, PSMA7, PSMB1, PSMB2, PSMB4, PSMB5, PTGR1, PURA, PYGB, PYGM, QDPR, RAB10, RAB11B, RAB11FIP5, RAB14, RAB18, RAB1A, RAB1B, RAB21, RAB2A, RAB3A, RAB3C, RAB5A, RAB5B, RAB5C, RAB6A, RAB6B, RAB6D, RAB7A, RAB8A, RAB8B, RABL6, RAC1, RALA, RALB, RAN, RAP1A, RAP1B, RAP2B, RBM14, RBMX, RHOA, RHOG, RMP64, RNASE7, RNH1, RPL10, RPL11, RPL13, RPL13A, RPL14, RPL15, RPL17, RPL18, RPL18A, RPL21, RPL22, RPL23, RPL23A, RPL24, RPL26, RPL27, RPL27A, RPL28, RPL3, RPL31, RPL32, RPL35, RPL35A, RPL36, RPL38, RPL39, RPL4, RPL5, RPL6, RPL7, RPL7A, RPL8, RPL9, RPN1, RPS11, RPS14, RPS15A, RPS16, RPS2, RPS20, RPS23, RPS24, RPS26, RPS3, RPS4X, RPS6, RPS7, RPS9, RTCB, RTN3, RTN4, S100A14, S100A7, S100A8, S100A9, SACM1L, SARS1, SARS2, SCAMP5, SCCPDH, SCRN1, SDHA, SELENBP1, SEPTIN11, SEPTIN2, SEPTIN3, SEPTIN4, SEPTIN5, SEPTIN6, SEPTIN7, SEPTIN8, SEPTIN9, SERPINB12, SF3A2, SFPQ, SGIP1, SIRPA, SIRT2, SLC17A1, SLC17A7, SLC1A2, SLC1A3, SLC22A9, SLC25A11, SLC25A12, SLC25A22, SLC25A3, SLC25A4, SLC25A5, SLC25A6, SLC2A1, SLC2A14, SLC44A1, SLC6A1, SLC8A2, SNRNP70, SNRPB, SNRPD1, SNRPD2, SNRPD3, SNRPF, SNTA1, SOD1, SPCS2, SPRR1A, SPRR2E, SPTAN1, SPTBN1, SPTBN4, SRSF3, SRSF7, SRSF8, SSBP1, STOML3, STXBP1, SUCLA2, SUCLG1, SV2A, SV2B, SYN1, SYN2, SYN3, SYNGR3, SYNJ1, SYNPO, SYP, SYT1, TADA2B, TALDO1, TCP1, TFAP2D, TGM1, TGM3, THY1, TINAGL1, TKT, TMED10, TMPRSS13, TMT1A, TNR, TOLLIP, TOP2A, TPI1, TPM3, TPP1, TPPP, TRA2B, TRAPPC8, TRIM2, TSPAN7, TTC39C, TUBA1A, TUBA4A, TUBB, TUBB2A, TUBB3, TUBB4A, TUBB6, TUFM, TXN, U2AF2, UBE2D3, UCHL1, UGP2, UQCRC1, UQCRC2, UQCRFS1, UTP15, VCAN, VDAC1, VDAC2, VDAC3, VIM, VPS26A, VPS26B, VPS29, WARS1, WDR1, WDR37, XRCC6, YES1, YWHAE, YWHAG, YWHAZ, ZEB2, ZFYVE21, ZNF142, ZNF567

Column: 41467_2026_78418_MOESM3_ESM.xlsx-AD-3_pS65-Ub_Protein-Gene_Symbol
Genes (460): ABCB1, ACACA, ACIN1, ACO2, ACOT13, ACOT7, ACTB, ACTBL2, ACTC1, ACTG1, ACTG2, ACYP2, ADD1, ADD3, AHCY, AK1, AKR1B1, AKR1C3, ALB, ALDH2, ALDH6A1, ALDH9A1, ALDOA, ALDOC, ALYREF, ANK2, ANKRD9, ANXA7, AP2M1, AP3D1, APCS, APP, AQP4, ARF3, ARGLU1, ARHGDIA, ARHGEF6, ARL8A, ASH1L, ATP1A1, ATP1A2, ATP1A3, ATP1B1, ATP1B2, ATP2B1, ATP2B2, ATP5F1A, ATP5F1B, ATP5F1C, ATP5ME, ATP5MF, ATP6V1B2, ATP6V1G2, AZGP1, BCAN, BCLAF1, BSN, BUD13, C4A, CA1, CA2, CACYBP, CALML5, CAMK2A, CAMK2B, CAMK2D, CAMK2G, CAP1, CAPZA2, CASP14, CBR1, CD47, CD9, CDC42, CDK1, CENPF, CFL1, CHDH, CHTOP, CKB, CLDN11, CLIP2, CLTC, CNP, CNRIP1, CNTN1, CORO2B, COTL1, COX4I1, COX5B, COX6C, COXFA4, CP, CRMP1, CRP, CRYAB, CRYZ, CSRP1, CSTA, CTSD, CYB5R3, CYCS, DCD, DDX3X, DEFA1, DEK, DLD, DNAH5, DNM1, DPYSL2, DPYSL5, DSG1, DSTN, DYNLRB1, EEF1A1, EEF1A2, EIF4A2, ENO1, ENO2, EPB41L1, EPB41L2, EPB41L3, EPDR1, ERH, ESD, EWSR1, EZR, FABP5, FARP1, FAU, FBL, FBXO2, FGB, FLG2, FOCAD, FSCN1, FTH1, FTL, GAPDH, GAR1, GDA, GDI1, GFAP, GLIPR2, GLMN, GLUD1, GLUL, GNAO1, GNAZ, GNB1, GNB2, GOT1, GOT2, GPI, GPM6B, H1-0, H1-10, H1-2, H1-4, H1-5, H2AC18, H2AC4, H2AX, H2BC11, H2BC12, H3-3A, H3-7, H4C1, HACD3, HADHB, HAGH, HAL, HAPLN1, HAPLN2, HBA1, HBB, HEPACAM, HERC1, HINT1, HK1, HLCS, HNRNPA0, HNRNPA1, HNRNPA2B1, HNRNPA3, HNRNPC, HNRNPD, HNRNPDL, HNRNPH1, HNRNPK, HNRNPL, HNRNPR, HNRNPU, HNRNPUL2, HP, HP1BP3, HRNR, HSP90AB1, HSPA12A, HSPA1B, HSPA8, HSPA9, HSPB1, HTATSF1, IDH2, IFIT1, IGLL5, IGSF8, ILF3, INA, KCTD16, KRAS, KRT1, KRT10, KRT14, KRT16, KRT2, KRT5, KRT6A, KRT7, KRT77, KRT78, KRT9, LDHA, LDHB, LGALS1, LMNA, LRPPRC, LSM4, MACF1, MACROH2A1, MACROH2A2, MAOB, MAP1A, MAP1B, MAP2, MAPT, MARCKS, MBP, MCCC1, MDH1, MDH2, MIF, MLF2, MOBP, MOG, MSN, MT-CO2, MUCL1, MYDGF, NCAN, NDUFA13, NDUFA9, NDUFV1, NEFH, NEFL, NEFM, NFASC, NIPSNAP3A, NME3, NPTN, NRCAM, NSF, OLA1, OXCT1, PABPC1, PADI2, PAFAH1B1, PARK7, PC, PCBP2, PCCA, PCCB, PDHA1, PDXK, PDZD11, PEBP1, PFKM, PFN1, PFN2, PGAM1, PGK1, PHB2, PIP, PITHD1, PKM, PLEC, PLEKHA7, PLP1, POLR2A, PPIA, PPIB, PRDX1, PRDX2, PRDX6, PRNP, PRPF40A, PRSS1, PRSS3, PSD3, PUF60, PURA, PYGB, QDPR, RAB10, RAB14, RAB2A, RAB3A, RAB3C, RAB5B, RAB5C, RAB6A, RAB6B, RAB7A, RAB8A, RALA, RALY, RAN, RAP1A, RBM14, RBM25, RBM39, RBMX, RBMXL1, RHOC, RNPS1, RPL13, RPL13A, RPL14, RPL18, RPL18A, RPL21, RPL23, RPL23A, RPL24, RPL26, RPL27, RPL27A, RPL28, RPL29, RPL3, RPL31, RPL32, RPL35, RPL35A, RPL38, RPL4, RPL6, RPL7A, RPL8, RPS14, RPS15, RPS16, RPS24, RPS26, RPS3, RPS4X, RPS6, RPS7, RPS8, S100A6, S100A7, S100A8, S100A9, SAFB, SAFB2, SAP18, SCGB1D2, SCRN1, SELENBP1, SEPTIN11, SEPTIN2, SEPTIN3, SEPTIN4, SEPTIN5, SEPTIN6, SEPTIN7, SEPTIN8, SEPTIN9, SFPQ, SH3PXD2B, SLC1A2, SLC1A3, SLC25A11, SLC25A3, SLC25A6, SLTM, SNRNP70, SNRPD1, SNRPD2, SNRPD3, SPTAN1, SPTBN1, SPZ1, SQSTM1, SRP14, SRRM1, SRRM2, SRSF1, SRSF10, SRSF12, SRSF2, SRSF3, SRSF4, SRSF5, SRSF6, SRSF7, SRSF9, STX1B, STXBP1, SUCLA2, SUCLG1, SV2B, SYN1, SYN2, SYNCRIP, SYT1, TADA2B, TAF15, TALDO1, TFAP2D, THAP5, THRAP3, THY1, TKT, TNR, TOP2A, TPPP, TRA2A, TRA2B, TRAPPC11, TTC39C, TUBA1A, TUBA4A, TUBB, TUBB2A, TUBB3, TUBB4A, TUBB4B, TUBB6, TUFM, U2AF1, U2AF2, UBB, UCHL1, UGP2, UQCRC1, UQCRC2, UQCRFS1, VCAN, VDAC1, VDAC2, VDAC3, VIM, WDR1, WNK1, YWHAE, YWHAG, YWHAZ, ZC3H13

Column: 41467_2026_78418_MOESM3_ESM.xlsx-AD-3_pS65-Ub_Peptide-Gene_Symbol
Genes (624): ABCB1, ACAA2, ACACA, ACIN1, ACO1, ACO2, ACOT13, ACOT7, ACP1, ACTB, ACTBL2, ACTC1, ACTG1, ACTG2, ACTR1B, ACYP2, ADD1, ADD2, ADD3, ADH5, AHCY, AHCYL2, AHSA1, AK1, AKR1B1, AKR1C3, ALB, ALDH1A1, ALDH2, ALDH6A1, ALDH9A1, ALDOA, ALDOC, ALYREF, ANK2, ANKRD9, ANXA2, ANXA7, AP2A1, AP2M1, AP3D1, APCS, APP, AQP4, ARF3, ARGLU1, ARHGDIA, ARHGEF6, ARL6IP5, ARL8A, ARPC1A, ARPC2, ARPC3, ARRB1, ASH1L, ATIC, ATP1A1, ATP1A2, ATP1A3, ATP1B1, ATP1B2, ATP2B1, ATP2B2, ATP2B4, ATP5F1A, ATP5F1B, ATP5F1C, ATP5ME, ATP5MF, ATP5PO, ATP6V0A1, ATP6V1A, ATP6V1B2, ATP6V1G2, AZGP1, B2M, BAG3, BASP1, BCAN, BCAP31, BCAS1, BCLAF1, BLVRB, BSN, BUD13, C3, C4A, CA1, CA2, CACYBP, CADM3, CALML5, CAMK2A, CAMK2B, CAMK2D, CAMK2G, CAP1, CAPZA1, CAPZA2, CAPZB, CASP14, CAT, CBR1, CCDC177, CD44, CD47, CD9, CDC42, CDK1, CEND1, CENPF, CFL1, CHDH, CHTOP, CISD1, CKB, CLDN11, CLIP2, CLTC, CNP, CNRIP1, CNTN1, COL4A1, CORO2B, COTL1, COX4I1, COX5B, COX6C, COX7B, COXFA4, CP, CRMP1, CRP, CRYAB, CRYL1, CRYM, CRYZ, CSRP1, CST3, CSTA, CTSD, CYB5R3, CYCS, CYP2A13, DBNL, DCD, DCLK1, DCLK2, DCP1B, DDAH1, DDX17, DDX23, DDX3X, DEFA1, DEK, DLD, DNAH5, DNAJA3, DNAJB2, DNAJB6, DNM1, DPYSL2, DPYSL3, DPYSL4, DPYSL5, DSC1, DSG1, DSP, DSTN, DYNLRB1, EEF1A1, EEF1A2, EEF1G, EIF4A2, ENO1, ENO2, EPB41L1, EPB41L2, EPB41L3, EPDR1, ERH, ESD, EWSR1, EZR, FABP5, FAHD1, FARP1, FAU, FBL, FBXO2, FGB, FGG, FHL1, FLG, FLG2, FLNC, FN3K, FOCAD, FSCN1, FTH1, FTL, FXR2, GAPDH, GAR1, GDA, GDAP1, GDI1, GFAP, GJA1, GLIPR2, GLMN, GLS, GLUD1, GLUL, GNAI1, GNAO1, GNAZ, GNB1, GNB2, GOT1, GOT2, GPI, GPM6B, GSN, GSTM3, H1-0, H1-10, H1-2, H1-3, H1-4, H1-5, H2AC18, H2AC4, H2AX, H2AZ1, H2BC11, H2BC12, H3-3A, H3-7, H4C1, HACD3, HADH, HADHA, HADHB, HAGH, HAL, HAPLN1, HAPLN2, HBA1, HBB, HEPACAM, HERC1, HINT1, HK1, HLCS, HMGN4, HNRNPA0, HNRNPA1, HNRNPA2B1, HNRNPA3, HNRNPC, HNRNPD, HNRNPDL, HNRNPH1, HNRNPH3, HNRNPK, HNRNPL, HNRNPR, HNRNPU, HNRNPUL2, HP, HP1BP3, HRNR, HSD17B4, HSP90AA1, HSP90AB1, HSPA12A, HSPA1B, HSPA2, HSPA8, HSPA9, HSPB1, HTATSF1, IDH2, IDH3G, IFIT1, IGLL5, IGSF8, ILF3, INA, IQSEC2, JUP, KBTBD11, KCTD16, KNG1, KPRP, KRAS, KRT1, KRT10, KRT14, KRT16, KRT2, KRT31, KRT5, KRT6A, KRT6B, KRT7, KRT77, KRT78, KRT9, LASP1, LCN1, LDHA, LDHB, LGALS1, LMNA, LRPPRC, LRRC74A, LSM4, LTF, MACF1, MACROH2A1, MACROH2A2, MAOB, MAP1A, MAP1B, MAP2, MAP4, MAPT, MARCKS, MAT2A, MBP, MCCC1, MDH1, MDH2, MDK, MIF, MLF2, MOBP, MOG, MRAS, MSN, MT-CO2, MUCL1, MYDGF, NCAM1, NCAN, NDUFA12, NDUFA13, NDUFA9, NDUFB10, NDUFS4, NDUFS7, NDUFV1, NEB, NEFH, NEFL, NEFM, NFASC, NIPSNAP3A, NKTR, NME3, NNT, NOLC1, NONO, NPTN, NQO1, NRCAM, NSF, OLA1, OXCT1, PABPC1, PADI2, PAFAH1B1, PAK5, PARK7, PC, PCBP1, PCBP2, PCCA, PCCB, PCMT1, PCYT2, PDHA1, PDXK, PDZD11, PEBP1, PFKL, PFKM, PFN1, PFN2, PGAM1, PGK1, PHB2, PIP, PITHD1, PKM, PLCB1, PLEC, PLEKHA7, PLP1, POLR2A, POTEE, PPIA, PPIB, PPIG, PRDX1, PRDX2, PRDX3, PRDX5, PRDX6, PRKCA, PRNP, PRPF40A, PRR23A, PRSS1, PRSS3, PSAT1, PSD3, PSIP1, PSMA6, PUF60, PURA, PYGB, QDPR, RAB10, RAB11B, RAB14, RAB2A, RAB3A, RAB3C, RAB5A, RAB5B, RAB5C, RAB6A, RAB6B, RAB7A, RAB8A, RAC2, RALA, RALY, RAN, RAP1A, RAP2B, RASIP1, RBM14, RBM25, RBM39, RBMX, RBMXL1, RGN, RHOC, RNH1, RNPS1, RPL11, RPL13, RPL13A, RPL14, RPL15, RPL18, RPL18A, RPL19, RPL21, RPL22, RPL23, RPL23A, RPL24, RPL26, RPL27, RPL27A, RPL28, RPL29, RPL3, RPL31, RPL32, RPL34, RPL35, RPL35A, RPL36, RPL38, RPL39, RPL4, RPL5, RPL6, RPL7, RPL7A, RPL8, RPS14, RPS15, RPS16, RPS20, RPS23, RPS24, RPS26, RPS3, RPS4X, RPS6, RPS7, RPS8, RPTOR, S100A6, S100A7, S100A8, S100A9, SAFB, SAFB2, SAP18, SCAMP5, SCGB1D2, SCRN1, SDHA, SEC61B, SELENBP1, SEPTIN11, SEPTIN2, SEPTIN3, SEPTIN4, SEPTIN5, SEPTIN6, SEPTIN7, SEPTIN8, SEPTIN9, SFPQ, SH3PXD2B, SIRPA, SIRT2, SLC1A2, SLC1A3, SLC25A11, SLC25A12, SLC25A3, SLC25A6, SLTM, SNRNP70, SNRPD1, SNRPD2, SNRPD3, SOD1, SORD, SPTAN1, SPTBN1, SPZ1, SQSTM1, SREK1, SRP14, SRRM1, SRRM2, SRSF1, SRSF10, SRSF12, SRSF2, SRSF3, SRSF4, SRSF5, SRSF6, SRSF7, SRSF9, SSBP1, STX1B, STXBP1, SUCLA2, SUCLG1, SV2A, SV2B, SYN1, SYN2, SYNCRIP, SYNJ1, SYP, SYT1, TADA2B, TAF15, TALDO1, TCOF1, TCP1, TFAP2D, THAP5, THRAP3, THY1, TKT, TNR, TNS3, TOLLIP, TOP2A, TPI1, TPP1, TPPP, TRA2A, TRA2B, TRAPPC11, TRIM23, TTC39C, TUBA1A, TUBA4A, TUBB, TUBB2A, TUBB3, TUBB4A, TUBB4B, TUBB6, TUFM, U2AF1, U2AF2, UBB, UCHL1, UGP2, UQCRC1, UQCRC2, UQCRFS1, VCAN, VDAC1, VDAC2, VDAC3, VIM, VPS26B, VPS29, WDR1, WDR37, WNK1, YBX1, YWHAE, YWHAG, YWHAZ, ZC3H13
